Paper: PMC3436079
Source: Rummagene, which extracts columns of genes from supplementary tables. Genes are given as human symbols even where the study used another organism, and not in the table's order.

Column: DARU-19-424.nxml--Formulation
Caption: its flexibility and became stiff. The physicochemical properties of the films are recorded in **table 2**  Physicochemical properties of sertraline hydrochloride transdermal filmsF1F2F3F4F5F6F7F8
Genes (6): ATP5PF F2 F3 F5 F7 F8
